Gene lists read by software from the paper's tables and supplementary files (Rummagene). Names were converted to human gene symbols, whatever the organism studied; row order is not kept.

Genes (29): ACOT4 AGR3 BCAT1 C3 COXFA4L3 CXCL1 CXCL3 CXCL8 DDX43 ENPP5 GATM GJB6 GPR87 LCN2 LRRN1 MACC1 PEG10 PLAT PROM1 PTGS2 RARRES1 RPL39L SORBS2 ST6GALNAC5 TMEM71 UBD VGLL1 VWA5A WFDC2
Column: 12885_2018_4995_MOESM1_ESM.xlsx-Sheet1-Unnamed_1
Caption: the sensitivity of the triptolide among PC cell lines (Fig. 2 and Additional file **1**)  Table S1. Top 20 genes upregulated in sensitive cell lines to triptolide. (XLSX 10 kb)

Paper: PMC6233492
